Gene lists read by software from the paper's tables and supplementary files (Rummagene). Names were converted to human gene symbols, whatever the organism studied; row order is not kept.

Genes (1141): A4GALT, AASDH, ABCA5, ABCA6, ABCA7, ABCB4, ABCC10, ABCC4, ABCF3, ABL1, ABT1, ACAD10, ACBD4, ACBD5, ACER3, ACIN1, ACSS1, ACTG1, ADA, ADA2, ADAM19, ADCK5, ADNP2, AFG2B, AGAP6, AGO2, AHNAK, AKAP1, AKAP13, ALG10B, ALG8, ALKBH8, ALMS1, ALPK1, ALPK2, ANAPC1, ANKLE1, ANKMY1, ANKRD12, ANKRD33B, ANKRD36, ANKRD36B, ANKRD36C, ANKS3, ANXA1, AP1S3, APAF1, APBA3, APOL6, APPL1, AQR, ARHGAP10, ARHGAP12, ARHGAP31, ARHGAP45, ARHGEF3, ARID3A, ARID4A, ARID4B, ARMC5, ARSB, ARSK, ASB7, ASPM, ATAD3A, ATAD3B, ATG2A, ATG9A, ATOSA, ATOSB, ATP2A3, ATP2B1, ATPSCKMT, ATR, ATXN1, ATXN2, ATXN7, AUH, BAHD1, BANK1, BAZ2B, BBS2, BCAR1, BCAS2, BCL2A1, BCL9L, BLTP3A, BLTP3B, BMP2K, BOD1L1, BRAF, BRCA1, BRCA2, BRIP1, BRMS1, BRPF3, BRWD1, BSG, BTN2A2, BTN3A1, BUB1B, BUD13, C12orf60, C18orf21, C19orf25, C1D, C20orf96, C2CD2, C2CD2L, C2CD3, C9orf72, CAB39L, CACNA1E, CAD, CAMK2G, CAMSAP2, CAMTA2, CAPN10, CAPN2, CAPRIN2, CAPZA1, CARMIL1, CASP10, CAST, CBLB, CCDC102A, CCDC117, CCDC138, CCDC15, CCDC50, CCDC57, CCDC74A, CCDC88C, CCSAP, CCSER2, CD226, CD320, CD72, CDADC1, CDAN1, CDC42BPA, CEMIP2, CENPE, CENPF, CENPQ, CEP104, CEP128, CEP131, CEP164, CEP192, CEP290, CEP295, CEP350, CEP44, CEP57, CEP72, CEP85L, CEP89, CEP97, CERK, CERS4, CFAP410, CFLAR, CGAS, CHD2, CHD8, CHD9, CHI3L1, CIRSR, CIT, CKAP2L, CLEC16A, CLHC1, CLIC6, CNN2, CNOT1, CNOT12, CNR2, CNTRL, COG1, COQ3, COQ8B, CPAP, CPD, CPNE3, CR1, CR2, CRACR2A, CREB3L2, CRNKL1, CROCC, CRYZ, CSPP1, CSRNP1, CTC1, CTDSPL2, CTNND1, CTTNBP2NL, CUL5, CUX1, CWC22, CWF19L2, CYBRD1, CYFIP2, CYTH4, DAPK1, DBN1, DCAF17, DCUN1D1, DDX20, DDX56, DDX60, DDX60L, DENND3, DENND4A, DENND4C, DFFB, DGCR8, DGKE, DHRS12, DHRS4L2, DHX33, DHX35, DHX37, DHX38, DIAPH3, DICER1, DIDO1, DIP2A, DIS3L, DIS3L2, DMAC2, DMC1, DNAJB14, DNAJB9, DNASE1L3, DNM1L, DNMT1, DOCK10, DOCK2, DOCK8, DOCK9, DOK3, DPAGT1, DPY19L3, DPY19L4, DPYD, DRC4, DST, DTX3L, DTYMK, DUS3L, DUSP11, DYNC1H1, DYNC2I1, E2F7, EARS2, ECHDC3, EDEM3, EEA1, EGR1, EHBP1, EHBP1L1, EIF2AK1, EIF2AK3, EIF2B5, EIF3D, ELF1, EML4, ENC1, ENGASE, ENTPD6, EP400, ERAP1, ERBB2, ERCC6L2, ERGIC3, ERI2, ERICH1, ERLIN1, ERN1, ESCO1, ESPL1, ESR2, ETAA1, ETV3L, EXD3, EXO1, EXOC4, EXOSC8, EXTL3, FAHD2B, FAM114A1, FAM135A, FAM13A, FAM174A, FAM177A1, FAM241A, FANCA, FANCE, FANCM, FARP2, FBXO16, FBXO25, FBXO41, FBXW8, FCHO1, FCRL5, FDPS, FGD3, FGGY, FHIP2B, FHL3, FHOD3, FKBP7, FLNB, FMNL1, FNBP4, FNDC3B, FOXK1, FOXM1, FRRS1, FRS2, FRYL, FSD1L, FYCO1, FYTTD1, G2E3, GAA, GALC, GANC, GART, GBE1, GBGT1, GBP3, GBP4, GCFC2, GDPD5, GEMIN5, GGT1, GIGYF1, GIGYF2, GIN1, GIPC1, GLE1, GNB1L, GNL3, GNPAT, GOLGA1, GOLGA3, GOLGA5, GOLGA8A, GOLGB1, GON4L, GORAB, GPATCH2, GPD2, GPN2, GPRIN1, GSDME, GSTM4, GSTP1, GTF2F2, GTF3C4, GTSE1, GXYLT1, GYG1, H2BC8, H6PD, HACD4, HAUS6, HDGFL2, HDHD3, HDLBP, HEATR1, HECTD1, HECTD4, HEG1, HELQ, HELZ2, HENMT1, HERC2, HERC3, HERC5, HEXB, HEXD, HIPK1, HIPK2, HIVEP2, HJURP, HLA-A, HLA-B, HLA-C, HLA-DQA1, HLA-DQB1, HLA-DRB1, HLA-DRB5, HLTF, HNRNPA1L2, HPS1, HPS3, HPS4, HS1BP3, HSPBAP1, HTT, HUS1, IFITM2, IFNGR2, IFT122, IFT25, IFT52, IFT74, IFT81, IFT88, IGF2R, IGHMBP2, IL12RB2, IL4R, INCENP, INPP1, INPP4A, INPP5A, INPP5F, INPPL1, INSR, IPO5, IQGAP2, IQGAP3, IRAK1BP1, IRAK3, IRF2, IRF2BPL, ISG15, ISG20L2, IST1, ITPR1, ITPR2, ITPR3, ITPRIPL1, IVL, JAK1, JAK2, JARID2, KCNAB2, KCNQ5, KCTD3, KDM3B, KDM5B, KDM6B, KDSR, KIAA0586, KIAA0753, KICS2, KIF14, KIF16B, KIF18A, KIF24, KLF7, KLHL17, KLHL2, KMO, KMT2A, KMT2B, KMT2C, KMT2D, KNL1, KRABD3, KRI1, L3HYPDH, LAMC1, LANCL2, LAPTM5, LARP1B, LBR, LCMT2, LCP2, LDLR, LDLRAP1, LIMK2, LINS1, LMO7, LMTK2, LRPPRC, LRRC14, LRRC27, LRRCC1, LRRFIP1, LRRIQ3, LRRK2, LRWD1, LSG1, LTN1, LUZP1, LY9, LZTS2, MADD, MAMDC4, MAML2, MAN1B1, MAN2A1, MAN2A2, MAN2B2, MANBA, MAP3K1, MAP4K1, MAPK8IP3, MAST2, MAU2, MBD6, MCM8, MCM9, MCMBP, MCTP1, MCUR1, MDN1, ME1, MEAK7, MED13, MED24, MED28, MELTF, METTL22, METTL2B, METTL4, METTL8, MEX3C, MFF, MFGE8, MFSD8, MGA, MIA3, MICAL3, MICU2, MIIP, MINDY1, MINDY3, MIOS, MIPEP, MKKS, MLKL, MND1, MOB3A, MPHOSPH6, MRPL32, MRPS27, MST1, MTBP, MTMR4, MTNAP1, MTR, MTREX, MTRF1, MTRF1L, MTRR, MYCBP2, MYEF2, MYH10, MYH9, MYO1E, MYO9A, MYSM1, N4BP2, N4BP2L2, NAF1, NAGA, NASP, NBAS, NBN, NCKAP1, NCOA3, NCOA6, NCSTN, NDUFV3, NECAB3, NEDD4, NEK1, NETO1, NF1, NFRKB, NID1, NIN, NIPBL, NIPSNAP3A, NIPSNAP3B, NISCH, NLRP1, NOM1, NPAT, NPC1, NPHP4, NPIPB2, NPIPB5, NQO2, NRCAM, NRDE2, NSUN2, NT5E, NTAQ1, NUBPL, NUCLEOLIN, NUDT12, NUDT18, NUDT19, NUDT8, NUP210, NUP58, NUP88, NUP98, ODF2L, ODR4, OGFR, ORC4, OSBP, OSBPL9, OTUD6B, P2RX4, P2RX7, P3H2, PACS2, PALB2, PALS2, PARD3, PARP15, PARP16, PARP3, PARS2, PATJ, PBRM1, PCMTD1, PCNT, PCNX4, PDCD6IP, PDE4B, PDIA6, PDLIM1, PDLIM5, PDZD8, PEAK1, PEMT, PEX1, PEX6, PGAP3, PGAP6, PGBD1, PGGHG, PGLS, PHF14, PHF3, PHLDB3, PHYHD1, PIBF1, PIDD1, PIEZO2, PIGK, PIK3C2A, PIK3C2B, PIK3CG, PIKFYVE, PIP5K1C, PJA2, PKD1, PKN1, PLA2G12A, PLA2G4A, PLA2G4C, PLCB3, PLEC, PLK3, PLXNA1, PLXNB2, PLXNC1, PMS2, POGLUT2, POLE, POLG, POLI, POLR1A, POLR3B, POLRMT, POM121C, POR, POU2F2, PPARGC1B, PPFIBP2, PPP1R12C, PPP1R15A, PPP4R3A, PRAG1, PRELID2, PRNP, PROB1, PRR12, PRR14L, PRUNE1, PSME4, PSMG2, PTBP2, PTER, PTK2B, PTPN12, PTPN7, PTPRE, PTPRJ, PUS7L, PWP2, PWWP3A, PXMP4, QSER1, QSOX2, R3HDM1, R3HDM2, RAB11FIP2, RAB3GAP1, RACK1, RAD18, RAI1, RANBP2, RARS1, RASA1, RASAL1, RBBP4, RBL2, RBSN, RC3H1, RCC1L, RECQL4, RECQL5, REEP5, RELT, RERE, RESF1, REST, REV1, REV3L, REXO1, RFWD3, RFX7, RHOBTB3, RHOT2, RIBC2, RICTOR, RIF1, RIGI, RNF111, RNF149, RNF170, RNF207, RNF213, RNF25, RNF26, RNPEP, RP9, RPAP1, RPL9, RPN1, RPRD2, RPS2, RPS6KA4, RRBP1, RREB1, RRP1B, RSBN1, RSF1, RTP4, RTTN, RUFY1, RUVBL2, S100A2, SACS, SANBR, SCAF11, SCAMP1, SCAP, SCAPER, SCFD1, SCP2, SDHAF4, SDR42E1, SEC23A, SEC23IP, SEC24B, SEC24C, SELPLG, SEMA4B, SENP6, SENP7, SERGEF, SERPINB10, SESTD1, SETD1B, SETD6, SETDB2, SETX, SF3A2, SFR1, SGO2, SGPP2, SGSM2, SH2B1, SH2D3A, SH3PXD2A, SH3TC1, SHISA8, SHLD2, SIK3, SIPA1, SIRAL2, SIRPA, SKA3, SKAP1, SLC12A8, SLC15A2, SLC15A4, SLC16A13, SLC17A5, SLC25A30, SLC25A37, SLC33A1, SLC38A10, SLC38A12, SLC38A9, SLC39A13, SLC41A2, SLC45A4, SLC46A3, SLC7A6OS, SLC7A7, SLC8A3, SLC9A8, SLCO4A1, SLFN13, SLK, SLX4, SMARCA2, SMARCAD1, SMC5, SMCR8, SMG1, SMG6, SMPD1, SNAPC4, SNX13, SNX19, SNX29, SOCS5, SP1, SP140, SP140L, SPART, SPEN, SPMIP4, SRD5A1, SRGAP2, SRP14, SRRD, STAP2, STARD13, STARD9, STIL, STIM2, STK11IP, STK32C, STK36, STK4, STN1, STOML1, STRN3, STX11, STX2, STXBP5, SUGP2, SUN1, SYNE1, SYNE2, SYNE3, SYVN1, SZT2, TAF2, TAF3, TAOK1, TAOK3, TARBP1, TBC1D1, TBC1D10B, TBC1D12, TBC1D31, TBC1D5, TBL3, TCERG1, TCF3, TCOF1, TDRD7, TEC, TECPR2, TELO2, TEP1, TET2, TFEB, TGFBRAP1, TGOLN2, THADA, THAP4, TIGD2, TIPIN, TLR1, TM9SF3, TMCC1, TMCC3, TMCO4, TMED5, TMEM129, TMEM135, TMEM143, TMEM216, TMEM234, TMEM260, TMEM273, TMEM63A, TMEM63B, TMEM70, TMPRSS3, TMTC4, TMX4, TNFAIP2, TNFRSF18, TNFRSF1A, TNKS2, TOB2, TONSL, TOR1AIP2, TOX4, TPCN2, TPGS2, TPI1, TPP2, TRAF3IP3, TRAPPC12, TRAPPC8, TRDMT1, TREML2, TRIM24, TRIM25, TRIM66, TRIM69, TRIP11, TRIP12, TRMT13, TRMT61A, TRMT61B, TSTD2, TTF1, TTLL4, TTYH2, TUBG2, TUBGCP3, TUBGCP6, TULP3, TUT7, TVP23B, TXNDC16, TXNL1, TXNRD2, TYSND1, TYW1, UBAP2, UBN2, UBR1, UBR2, UBR3, UBR4, UBTD2, UBXN11, UBXN4, UCKL1, UEVLD, UFM1, UGGT1, UGT2B17, UHRF1, UNC13D, UNKL, UPF2, UQCR10, URB1, URB2, UROD, USP19, USP20, USP28, USP31, USP34, USP38, USP42, USP45, USP47, USP6NL, USPL1, UTP14C, UTP15, UTP20, UTRN, UVSSA, VCL, VEZF1, VPS13A, VPS13B, VPS13C, VPS8, VPS9D1, VWA8, WASHC1, WASHC2A, WASHC2C, WASL, WDR11, WDR24, WDR25, WDR35, WDR36, WDR43, WDR62, WDR7, WDR90, WEE1, WHAMM, WNK1, WWOX, WWP2, XCL1, XCL2, XPO4, XPR1, XRCC1, YAE1, ZBED8L, ZBP1, ZBTB21, ZBTB26, ZBTB43, ZBTB5, ZBTB7B, ZC3H7A, ZCCHC2, ZDHHC13, ZDHHC14, ZDHHC17, ZDHHC24, ZFHX3, ZFP62, ZFP64, ZFP90, ZFYVE26, ZGRF1, ZHX3, ZKSCAN4, ZMYM5, ZNF107, ZNF140, ZNF141, ZNF142, ZNF155, ZNF16, ZNF180, ZNF181, ZNF202, ZNF212, ZNF226, ZNF230, ZNF234, ZNF239, ZNF254, ZNF256, ZNF260, ZNF264, ZNF267, ZNF268, ZNF273, ZNF274, ZNF28, ZNF292, ZNF318, ZNF324B, ZNF33B, ZNF37A, ZNF397, ZNF407, ZNF429, ZNF430, ZNF431, ZNF440, ZNF445, ZNF473, ZNF490, ZNF510, ZNF512B, ZNF518B, ZNF519, ZNF529, ZNF543, ZNF579, ZNF584, ZNF589, ZNF594, ZNF598, ZNF600, ZNF608, ZNF614, ZNF616, ZNF621, ZNF628, ZNF646, ZNF675, ZNF681, ZNF682, ZNF708, ZNF714, ZNF717, ZNF737, ZNF761, ZNF765, ZNF773, ZNF775, ZNF789, ZNF79, ZNF792, ZNF800, ZNF808, ZNF813, ZNF814, ZNF823, ZNF83, ZNF839, ZNF844, ZNF880, ZNF91, ZNG1A, ZSWIM4, ZUP1, ZWILCH, ZXDC, ZZEF1
Column: supp_gr.246033.118_Supplemental_File_S1_20190904.xlsx-Coding_polymorphic_diting_sites-Unnamed_6
Caption: Supplemental Material

Genes (1137): A4GALT, AASDH, ABCA5, ABCA6, ABCA7, ABCB4, ABCC10, ABCC4, ABCF3, ABL1, ABT1, ACAD10, ACBD4, ACBD5, ACER3, ACIN1, ACSS1, ACTG1, ADA, ADA2, ADAM19, ADCK5, ADNP2, AFG2B, AGAP6, AGO2, AHNAK, AKAP1, AKAP13, ALG10B, ALG8, ALKBH8, ALMS1, ALPK1, ALPK2, ANAPC1, ANKLE1, ANKMY1, ANKRD12, ANKRD33B, ANKRD36, ANKRD36B, ANKRD36C, ANKS3, ANXA1, AP1S3, APAF1, APBA3, APOL6, APPL1, AQR, ARHGAP10, ARHGAP12, ARHGAP31, ARHGAP45, ARHGEF3, ARID3A, ARID4A, ARID4B, ARMC5, ARSB, ARSK, ASB7, ASPM, ATAD3A, ATAD3B, ATG2A, ATG9A, ATOSA, ATOSB, ATP2A3, ATP2B1, ATPSCKMT, ATR, ATXN1, ATXN2, ATXN7, AUH, BAHD1, BANK1, BAZ2B, BBS2, BCAR1, BCAS2, BCL2A1, BCL9L, BLTP3A, BLTP3B, BMP2K, BOD1L1, BRAF, BRCA1, BRCA2, BRIP1, BRMS1, BRPF3, BRWD1, BSG, BTN2A2, BTN3A1, BUB1B, BUD13, C12orf60, C18orf21, C19orf25, C1D, C20orf96, C2CD2, C2CD2L, C2CD3, C9orf72, CAB39L, CACNA1E, CAD, CAMK2G, CAMSAP2, CAMTA2, CAPN10, CAPN2, CAPRIN2, CAPZA1, CARMIL1, CASP10, CAST, CBLB, CCDC102A, CCDC117, CCDC138, CCDC15, CCDC50, CCDC57, CCDC74A, CCDC88C, CCSAP, CCSER2, CD226, CD320, CD72, CDADC1, CDAN1, CDC42BPA, CEMIP2, CENPE, CENPF, CENPQ, CEP104, CEP128, CEP131, CEP164, CEP192, CEP290, CEP295, CEP350, CEP44, CEP57, CEP72, CEP85L, CEP89, CEP97, CERK, CERS4, CFAP410, CFLAR, CGAS, CHD2, CHD8, CHD9, CHI3L1, CIRSR, CIT, CKAP2L, CLEC16A, CLHC1, CLIC6, CNN2, CNOT1, CNOT12, CNR2, CNTRL, COG1, COQ3, COQ8B, CPAP, CPD, CPNE3, CR1, CR2, CRACR2A, CREB3L2, CRNKL1, CROCC, CRYZ, CSPP1, CSRNP1, CTC1, CTDSPL2, CTNND1, CTTNBP2NL, CUL5, CUX1, CWC22, CWF19L2, CYBRD1, CYFIP2, CYTH4, DAPK1, DBN1, DCAF17, DCUN1D1, DDX20, DDX56, DDX60, DDX60L, DENND3, DENND4A, DENND4C, DFFB, DGCR8, DGKE, DHRS12, DHRS4L2, DHX33, DHX35, DHX37, DHX38, DIAPH3, DICER1, DIDO1, DIP2A, DIS3L, DIS3L2, DMAC2, DMC1, DNAJB14, DNAJB9, DNASE1L3, DNM1L, DNMT1, DOCK10, DOCK2, DOCK8, DOCK9, DOK3, DPAGT1, DPY19L3, DPY19L4, DPYD, DRC4, DST, DTX3L, DTYMK, DUS3L, DUSP11, DYNC1H1, DYNC2I1, E2F7, EARS2, ECHDC3, EDEM3, EEA1, EGR1, EHBP1, EHBP1L1, EIF2AK1, EIF2AK3, EIF2B5, EIF3D, ELF1, EML4, ENC1, ENGASE, ENTPD6, EP400, ERAP1, ERBB2, ERCC6L2, ERGIC3, ERI2, ERICH1, ERLIN1, ERN1, ESCO1, ESPL1, ESR2, ETAA1, ETV3L, EXD3, EXO1, EXOC4, EXOSC8, EXTL3, FAHD2B, FAM114A1, FAM135A, FAM13A, FAM174A, FAM177A1, FAM241A, FANCA, FANCE, FANCM, FARP2, FBXO16, FBXO25, FBXO41, FBXW8, FCHO1, FCRL5, FDPS, FGD3, FGGY, FHIP2B, FHL3, FHOD3, FKBP7, FLNB, FMNL1, FNBP4, FNDC3B, FOXK1, FOXM1, FRRS1, FRS2, FRYL, FSD1L, FYCO1, FYTTD1, G2E3, GAA, GALC, GANC, GART, GBE1, GBGT1, GBP3, GBP4, GCFC2, GDPD5, GEMIN5, GGT1, GIGYF1, GIGYF2, GIN1, GIPC1, GLE1, GNB1L, GNL3, GNPAT, GOLGA1, GOLGA3, GOLGA5, GOLGA8A, GOLGB1, GON4L, GORAB, GPATCH2, GPD2, GPN2, GPRIN1, GSDME, GSTM4, GSTP1, GTF2F2, GTF3C4, GTSE1, GXYLT1, GYG1, H6PD, HACD4, HAUS6, HDHD3, HDLBP, HEATR1, HECTD1, HECTD4, HEG1, HELQ, HELZ2, HENMT1, HERC2, HERC3, HERC5, HEXB, HEXD, HIPK1, HIPK2, HIVEP2, HJURP, HLA-A, HLA-B, HLA-C, HLA-DQA1, HLA-DQB1, HLA-DRB1, HLA-DRB5, HLTF, HNRNPA1L2, HPS1, HPS3, HPS4, HS1BP3, HSPBAP1, HTT, HUS1, IFITM2, IFNGR2, IFT122, IFT25, IFT52, IFT74, IFT81, IFT88, IGF2R, IGHMBP2, IL12RB2, IL4R, INCENP, INPP1, INPP4A, INPP5A, INPP5F, INPPL1, INSR, IPO5, IQGAP2, IQGAP3, IRAK1BP1, IRAK3, IRF2, IRF2BPL, ISG15, ISG20L2, IST1, ITPR1, ITPR2, ITPR3, ITPRIPL1, IVL, JAK1, JAK2, JARID2, KCNAB2, KCNQ5, KCTD3, KDM3B, KDM5B, KDM6B, KDSR, KIAA0586, KIAA0753, KICS2, KIF14, KIF16B, KIF18A, KIF24, KLF7, KLHL17, KLHL2, KMO, KMT2A, KMT2B, KMT2C, KMT2D, KNL1, KRABD3, KRI1, L3HYPDH, LAMC1, LANCL2, LAPTM5, LARP1B, LBR, LCMT2, LCP2, LDLR, LDLRAP1, LIMK2, LINS1, LMO7, LMTK2, LRPPRC, LRRC14, LRRC27, LRRCC1, LRRFIP1, LRRIQ3, LRRK2, LRWD1, LSG1, LTN1, LUZP1, LY9, LZTS2, MADD, MAMDC4, MAML2, MAN1B1, MAN2A1, MAN2A2, MAN2B2, MANBA, MAP3K1, MAP4K1, MAPK8IP3, MAST2, MAU2, MBD6, MCM8, MCM9, MCMBP, MCTP1, MCUR1, MDN1, ME1, MEAK7, MED13, MED24, MED28, MELTF, METTL22, METTL2B, METTL4, METTL8, MEX3C, MFF, MFGE8, MFSD8, MGA, MIA3, MICAL3, MICU2, MIIP, MINDY1, MINDY3, MIOS, MIPEP, MKKS, MLKL, MND1, MOB3A, MPHOSPH6, MRPL32, MRPS27, MST1, MTBP, MTMR4, MTNAP1, MTR, MTREX, MTRF1, MTRF1L, MTRR, MYCBP2, MYEF2, MYH10, MYH9, MYO1E, MYO9A, MYSM1, N4BP2, N4BP2L2, NAF1, NAGA, NASP, NBAS, NBN, NCKAP1, NCOA3, NCOA6, NCSTN, NDUFV3, NECAB3, NEDD4, NEK1, NETO1, NF1, NFRKB, NID1, NIN, NIPBL, NIPSNAP3A, NIPSNAP3B, NISCH, NLRP1, NOM1, NPAT, NPC1, NPHP4, NPIPB2, NPIPB5, NQO2, NRCAM, NRDE2, NSUN2, NT5E, NTAQ1, NUBPL, NUCLEOLIN, NUDT12, NUDT18, NUDT19, NUDT8, NUP210, NUP58, NUP88, NUP98, ODF2L, ODR4, OGFR, ORC4, OSBP, OSBPL9, OTUD6B, P2RX4, P2RX7, P3H2, PACS2, PALB2, PARD3, PARP15, PARP16, PARP3, PARS2, PATJ, PBRM1, PCMTD1, PCNT, PCNX4, PDCD6IP, PDE4B, PDIA6, PDLIM1, PDLIM5, PDZD8, PEAK1, PEMT, PEX1, PEX6, PGAP3, PGAP6, PGBD1, PGGHG, PGLS, PHF14, PHF3, PHLDB3, PHYHD1, PIBF1, PIDD1, PIEZO2, PIGK, PIK3C2A, PIK3C2B, PIK3CG, PIKFYVE, PIP5K1C, PJA2, PKD1, PKN1, PLA2G12A, PLA2G4A, PLA2G4C, PLCB3, PLEC, PLK3, PLXNA1, PLXNB2, PLXNC1, PMS2, POGLUT2, POLE, POLG, POLI, POLR1A, POLR3B, POLRMT, POM121C, POR, POU2F2, PPARGC1B, PPFIBP2, PPP1R12C, PPP1R15A, PPP4R3A, PRAG1, PRELID2, PRNP, PROB1, PRR12, PRR14L, PRUNE1, PSME4, PSMG2, PTBP2, PTER, PTK2B, PTPN12, PTPN7, PTPRE, PTPRJ, PUS7L, PWP2, PXMP4, QSER1, QSOX2, R3HDM1, R3HDM2, RAB11FIP2, RAB3GAP1, RACK1, RAD18, RAI1, RANBP2, RARS1, RASA1, RASAL1, RBBP4, RBL2, RBSN, RC3H1, RCC1L, RECQL4, RECQL5, REEP5, RELT, RERE, RESF1, REST, REV1, REV3L, REXO1, RFWD3, RFX7, RHOBTB3, RHOT2, RIBC2, RICTOR, RIF1, RIGI, RNF111, RNF149, RNF170, RNF207, RNF213, RNF25, RNF26, RNPEP, RP9, RPAP1, RPL9, RPN1, RPRD2, RPS2, RPS6KA4, RRBP1, RREB1, RRP1B, RSBN1, RSF1, RTP4, RTTN, RUFY1, RUVBL2, S100A2, SACS, SANBR, SCAF11, SCAMP1, SCAP, SCAPER, SCFD1, SCP2, SDHAF4, SDR42E1, SEC23A, SEC23IP, SEC24B, SEC24C, SELPLG, SEMA4B, SENP6, SENP7, SERGEF, SERPINB10, SESTD1, SETD1B, SETD6, SETDB2, SETX, SF3A2, SFR1, SGO2, SGPP2, SGSM2, SH2B1, SH2D3A, SH3PXD2A, SH3TC1, SHISA8, SHLD2, SIK3, SIPA1, SIRAL2, SIRPA, SKA3, SKAP1, SLC12A8, SLC15A2, SLC15A4, SLC16A13, SLC17A5, SLC25A30, SLC25A37, SLC33A1, SLC38A10, SLC38A12, SLC38A9, SLC39A13, SLC41A2, SLC45A4, SLC46A3, SLC7A6OS, SLC7A7, SLC8A3, SLC9A8, SLCO4A1, SLFN13, SLK, SLX4, SMARCA2, SMARCAD1, SMC5, SMCR8, SMG1, SMG6, SMPD1, SNAPC4, SNX13, SNX19, SNX29, SOCS5, SP1, SP140, SP140L, SPART, SPEN, SPMIP4, SRD5A1, SRGAP2, SRP14, SRRD, STAP2, STARD13, STARD9, STIL, STIM2, STK11IP, STK32C, STK36, STK4, STN1, STOML1, STRN3, STX11, STX2, STXBP5, SUGP2, SUN1, SYNE1, SYNE2, SYNE3, SYVN1, SZT2, TAF2, TAF3, TAOK1, TAOK3, TARBP1, TBC1D1, TBC1D10B, TBC1D12, TBC1D31, TBC1D5, TBL3, TCERG1, TCF3, TCOF1, TDRD7, TEC, TECPR2, TELO2, TEP1, TET2, TFEB, TGFBRAP1, TGOLN2, THADA, THAP4, TIGD2, TIPIN, TLR1, TM9SF3, TMCC1, TMCC3, TMCO4, TMED5, TMEM129, TMEM135, TMEM143, TMEM216, TMEM234, TMEM260, TMEM273, TMEM63A, TMEM63B, TMEM70, TMPRSS3, TMTC4, TMX4, TNFAIP2, TNFRSF18, TNFRSF1A, TNKS2, TOB2, TONSL, TOR1AIP2, TOX4, TPCN2, TPGS2, TPI1, TPP2, TRAF3IP3, TRAPPC12, TRAPPC8, TRDMT1, TREML2, TRIM24, TRIM25, TRIM66, TRIM69, TRIP11, TRIP12, TRMT13, TRMT61A, TRMT61B, TSTD2, TTF1, TTLL4, TTYH2, TUBG2, TUBGCP3, TUBGCP6, TULP3, TUT7, TVP23B, TXNDC16, TXNL1, TXNRD2, TYSND1, TYW1, UBAP2, UBN2, UBR1, UBR2, UBR3, UBR4, UBTD2, UBXN11, UBXN4, UCKL1, UEVLD, UFM1, UGGT1, UGT2B17, UHRF1, UNC13D, UNKL, UPF2, UQCR10, URB1, URB2, UROD, USP19, USP20, USP28, USP31, USP34, USP38, USP42, USP45, USP47, USP6NL, USPL1, UTP14C, UTP15, UTP20, UTRN, UVSSA, VCL, VEZF1, VPS13A, VPS13B, VPS13C, VPS8, VPS9D1, VWA8, WASHC1, WASHC2C, WASL, WDR11, WDR24, WDR25, WDR35, WDR36, WDR43, WDR62, WDR7, WDR90, WEE1, WHAMM, WNK1, WWOX, WWP2, XCL1, XCL2, XPO4, XPR1, XRCC1, YAE1, ZBED8L, ZBP1, ZBTB21, ZBTB26, ZBTB43, ZBTB5, ZBTB7B, ZC3H7A, ZCCHC2, ZDHHC13, ZDHHC14, ZDHHC17, ZDHHC24, ZFHX3, ZFP62, ZFP64, ZFP90, ZFYVE26, ZGRF1, ZHX3, ZKSCAN4, ZMYM5, ZNF107, ZNF117, ZNF140, ZNF141, ZNF142, ZNF155, ZNF16, ZNF180, ZNF181, ZNF202, ZNF212, ZNF226, ZNF230, ZNF234, ZNF239, ZNF254, ZNF256, ZNF260, ZNF264, ZNF267, ZNF268, ZNF273, ZNF274, ZNF28, ZNF292, ZNF318, ZNF324B, ZNF33B, ZNF37A, ZNF397, ZNF407, ZNF429, ZNF430, ZNF431, ZNF440, ZNF445, ZNF473, ZNF490, ZNF510, ZNF512B, ZNF518B, ZNF519, ZNF529, ZNF543, ZNF579, ZNF584, ZNF589, ZNF594, ZNF598, ZNF600, ZNF608, ZNF614, ZNF616, ZNF621, ZNF628, ZNF646, ZNF675, ZNF681, ZNF682, ZNF708, ZNF714, ZNF717, ZNF737, ZNF761, ZNF765, ZNF773, ZNF775, ZNF789, ZNF79, ZNF792, ZNF800, ZNF808, ZNF813, ZNF814, ZNF823, ZNF83, ZNF839, ZNF844, ZNF880, ZNF91, ZNG1A, ZSWIM4, ZUP1, ZWILCH, ZXDC, ZZEF1
Column: supp_gr.246033.118_Supplemental_File_S1_20190904.xlsx-Coding_polymorphic_diting_sites-Unnamed_7
Caption: Supplemental Material

Paper: PMC6836733
